Paper: PMC11564594 (part 3 of 3)
Gene lists read by software from the paper's tables and supplementary files (Rummagene). Names were converted to human gene symbols, whatever the organism studied; row order is not kept.

Column: 18_2024_5484_MOESM5_ESM.xlsx-NK_cell-Unnamed_0
Genes (248): ACER3, ACSL1, ACTN1, ADAP2, ADM, AIF1, AKAP13, AKR1C3, ANGPTL4, ANXA2, ATXN1, B4GALT5, BMP2K, BNIP3, C12orf75, C1QA, C5AR1, CADPS, CALB2, CAMK1, CAVIN2, CD14, CD163, CD247, CD3E, CD4, CD74, CD96, CDC42EP3, CEBPD, CFD, CLEC10A, CLEC4E, CLEC7A, CLIC3, COBLL1, COL1A1, COL3A1, CORO1A, COXFA4L3, CPEB4, CPM, CPNE3, CPVL, CR1, CRIP1, CRYBG1, CSF1R, CSTA, CTSC, CTSH, CTSW, CXCL8, CXCR4, CYB5D1, CYP27A1, DHRS3, DIP2C, DYNLT5, EBI3, EGLN3, EGR2, EIF1AY, EIF2AK3, EMP1, ENO1, ENTHD1, ENTPD1, EPB41L3, EVL, FABP5, FCGR1A, FCGR2A, FCGR2B, FCGR3A, FCN1, FEZ1, FGR, FLT1, FN1, FOLR2, FPR1, G0S2, GATA3, GEM, GLIPR1, GNG8, GPNMB, GSDME, HAMP, HCAR2, HCK, HCST, HEY1, HILPDA, HLA-DMA, HLA-DMB, HLA-DPA1, HLA-DPB1, HLA-DQA1, HLA-DQB1, HLF, HMOX1, HNMT, HS3ST1, HS6ST1, HSPA6, ICAM1, IL10, IL13RA1, IL17RB, IL1A, IL1B, IL1RN, IL2RG, IL32, IL4I1, IL5, IL7R, IQCN, IRF8, ITGB2, JAML, KDM6B, KIAA1549, KLRB1, KMO, KRT86, KYNU, LDHA, LDLRAD4, LEO1, LGALS1, LILRB3, LILRB4, LMCD1, LMO4, LOC102724594, LPAR6, LSP1, LST1, LY86, LYVE1, LYZ, MACROH2A1, MAFB, MAPK6, MARCO, MAST4, MECP2, MIF, MITF, MMP19, MS4A4A, MS4A6A, MS4A7, MSR1, MT1E, MT2A, NCF2, NCR3, NFATC2, NHSL3, NPL, NUPR1, OLR1, P2RX1, PAGE5, PALM2AKAP2, PAPSS2, PELI1, PGA3, PGC, PGK1, PHLDA1, PIEZO2, PILRA, PIM1, PKIG, PKM, PLBD1, PLOD2, PLTP, PMEPA1, POU2F2, PPP1R15B, PRKCH, PRSS57, PSTPIP1, PTMS, RAB27B, RAPGEF2, RASSF4, RBPJ, RGCC, RNASE6, RNF125, RNF144B, ROGDI, RPS26, RPS4Y1, RXRG, S100A10, S100A9, SCIMP, SCML4, SELL, SELPLG, SEMA4A, SERPINA1, SIGLEC8, SLAMF9, SLC25A44, SNX29, SPARC, SPP1, ST3GAL3, STAT1, STX3, TBCD, TFF2, TGFBI, TGIF2, THAP2, THBS1, TIMP3, TLR2, TMEM176A, TMEM176B, TMEM71, TNFRSF1B, TNFRSF21, TNFSF13B, TREM1, TREM2, TRIM69, TSPAN7, TTC39C, TWF2, UCP2, VCAN, VSIG4, XCL1, XCL2, ZBTB16, ZBTB20, ZNF385A, ZYX

Column: 18_2024_5484_MOESM5_ESM.xlsx-T_cell-Unnamed_0
Genes (428): A2M, ABCB9, ACKR1, ACY3, ADAP2, ADM, ADRB2, ADSS1, AEBP1, AGR2, AIF1, AK4, AKAP19, AKAP5, AKR1B10, AMN, AMPD1, AMPD3, AMZ1, ANGPTL4, ANKDD1A, APOA2, APOC1, APOE, APOLD1, AQP1, ARC, ATP5PO, B3GAT1, BATF3, BCAT1, BFSP2, BGLAP, BGN, BHLHA15, BICDL1, BIRC3, BLK, BLOC1S1, BMP6, BPIFB1, C1QA, C1QB, C1QC, C1R, C1S, C1orf162, C3, C3AR1, C5AR1, CALB2, CALD1, CALHM6, CAPN8, CAVIN1, CCDC163, CCDC80, CCL2, CCN1, CCN2, CCR2, CCR9, CD14, CD163, CD19, CD200, CD274, CD300A, CD302, CD38, CD68, CD79A, CD86, CD8B2, CD93, CDH1, CDK14, CDK2AP1, CFB, CFD, CFH, CH25H, CHI3L2, CLEC11A, CLEC12A, CNKSR1, CNN3, COBLL1, COL1A1, COL1A2, COL3A1, COL5A1, COL5A2, COL6A1, COL6A2, COL6A3, COL8A1, COL9A3, COXFA4L3, CPE, CPNE5, CPVL, CRABP2, CRIP2, CSF1R, CSTA, CTSL, CXCL12, CXCL13, CXCL14, CXCL5, CXCR5, CYBB, CYP27A1, DAB2, DCN, DENND2C, DENND5B, DLGAP1, DLL4, DMXL2, DSC2, DSP, DUSP26, DUSP4, DUSP5, DUSP6, EDN1, EFEMP1, EFEMP2, EGFL7, EGLN3, EIF3CL, EIF4EBP3, ELF3, EMP1, ENPP4, EPB41L3, EPCAM, EPHA1, EPSTI1, ETV7, F13A1, FAAH2, FABP1, FABP4, FAM20A, FBLN1, FBN1, FBXO16, FCGR1A, FCGR2A, FCGR2B, FCGR3A, FCN1, FCRL2, FCRLA, FN1, FOLR2, FPR1, FRMD6, FSCN1, FSTL1, FXYD2, GAB1, GADD45G, GAST, GATM, GK, GKN1, GLDC, GLUL, GNB4, GNG4, GNG7, GPNMB, GPRC5D, GPX3, GSN, GSTA1, GSTM1, H2AC18, H2AC19, HAMP, HBA1, HBA2, HCK, HES1, HID1, HILPDA, HK2, HLA-DOB, HLA-DQA2, HMOX1, HNMT, HNRNPA1L3, HS3ST1, HSPA2, IFI30, IGFBP2, IGFBP5, IGFBP6, IL13RA1, IL18, IL1A, IL9R, INSR, IRAK3, IRF2BPL, ISL2, ITGAM, JCHAIN, KCNN3, KCTD12, KIF19, KLF4, KLRK1, KRT7, KYNU, LAYN, LCN2, LGALS4, LILRB2, LILRB3, LILRB4, LIPF, LOC102723407, LOC102724594, LOX, LPAR6, LPCAT2, LRMDA, LRP1, LRRC25, LRRK1, LTB4R2, LTC4S, LTF, LUM, LY86, LYVE1, MAFB, MAP3K20, MARCO, MCTP1, MDK, MEF2B, MEF2C, MEST, MFAP2, MFAP5, MGP, MITF, MMP12, MMP14, MMP19, MMP2, MMP23B, MMP7, MNDA, MS4A4A, MS4A6A, MS4A7, MSR1, MUC3A, MUC6, MUCL3, MXRA5, MYL9, MYOF, MYOM2, NAB1, NCDN, NCF2, NFIB, NLRP3, NLRP6, NNMT, NPL, NREP, NRP1, NRP2, NUPR1, NXPH4, OLFML2B, OLR1, OSR2, OTUB2, OXCT2, PALLD, PAPSS2, PARM1, PCLAF, PCOLCE, PCSK1N, PDE7B, PDK4, PELI1, PGA3, PGC, PIGR, PILRA, PKP2, PLA2G2A, PLAAT2, PLBD1, PLOD2, PLS3, PLTP, PLXDC2, PMP22, PNOC, POSTN, POU2AF1, PPIC, PPP1R14B, PPP1R16B, PSCA, PTCH2, PTGDR, PTGIS, PTPRM, PYGL, RAB13, RAB20, RAB32, RARRES1, RARRES2, RASD1, RASSF4, RASSF6, RCAN1, RELB, RGS9, RNASE6, RNF130, RPL36A, RRM2, S100A9, S100P, SCAMP5, SCUBE1, SDC1, SELENOP, SERPINE1, SERPINF1, SERPING1, SETBP1, SFRP2, SGK1, SGPP2, SHISAL2A, SIGLEC7, SLC11A1, SLC27A2, SLC2A5, SLCO2B1, SLPI, SMAD1, SMARCD3, SMIM24, SMIM3, SMOC1, SMPDL3A, SORBS3, SPARC, SPATA24, SPI1, SPINK2, SPP1, STAB1, SULF2, SYT1, TAGLN, TEX9, TFEC, TFF1, TFF2, TFPI, TGFBI, THBD, THBS2, THY1, TIFA, TIMP1, TIMP3, TLR2, TM6SF1, TMEM176A, TMEM176B, TMEM217, TMEM51, TMOD2, TNF, TNFRSF13B, TNFRSF17, TNFRSF9, TNFSF13, TP53INP1, TPM1, TPM2, TRAF1, TREM1, TREM2, TRPV3, TSPAN2, TSPAN4, TTLL7, TTR, TUBB6, TXNDC5, TYROBP, UPK3B, UQCRHL, VCAM1, VCAN, VMO1, VSIG2, VSIG4, WDR86, ZBED2, ZBTB10, ZC3H12C, ZC3H12D, ZNF215, ZNF385A, ZNF683, ZSCAN18

Column: 18_2024_5484_MOESM7_ESM.csv--symbol
Genes (1127): A4GALT, AAMDC, ABAT, ABCA1, ABCA2, ABCA6, ABCC4, ABCC5, ABCG1, ABI1, ABLIM3, ABTB1, ACAN, ACER3, ACHE, ACOT8, ACP1, ADAM15, ADAMTS10, ADAMTS4, ADAMTSL2, ADAP2, ADARB1, ADAT1, ADGRA3, ADGRF5, ADGRG3, ADGRL2, ADHFE1, ADORA3, ADPGK, ADPRH, AFAP1L1, AFAP1L2, AGAP5, AGPAT4, AGR3, AHDC1, AIF1L, AJAP1, AKAP9, AKIP1, AKR1A1, ALDH6A1, AMIGO2, AMPD3, ANAPC11, ANAPC5, ANGPTL4, ANKFY1, ANKRD37, ANKS1B, ANKS3, ANO1, AOAH, AP3M2, APBB2, APH1B, APOC1, APOC2, APOL1, APOL3, ARAP3, ARHGAP22, ARHGAP23, ARHGAP24, ARHGAP30, ARHGAP44, ARHGAP45, ARHGEF25, ARHGEF40, ARHGEF6, ARHGEF9, ARK2N, ARMC5, ARMCX5, ARSA, ARSJ, ARSL, ASGR1, ASNS, ASXL3, ATG13, ATP11A, ATP2A3, ATP5MC2, ATP9B, ATXN2L, ATXN7L1, ATXN7L2, AURKA, AUTS2, AXL, B4GALNT1, BAALC, BBS4, BCAS4, BCL11B, BCS1L, BDKRB2, BEND6, BEX3, BEX4, BIN2, BMAL1, BMERB1, BMP1, BMP4, BOC, BPGM, BPHL, BTN2A2, BTRC, C1QC, C1QTNF1, C1QTNF6, CACNA2D1, CALCRL, CALHM2, CAMLG, CANT1, CAP2, CARD8, CASK, CASP8, CAST, CAV1, CBLB, CCDC117, CCDC138, CCDC14, CCDC66, CCDC74A, CCDC88A, CCDC90B, CCN4, CCNE2, CCNG2, CCNL1, CCP110, CCT7, CD109, CD14, CD151, CD300A, CD300LB, CD33, CD36, CD37, CD38, CD4, CD79A, CD79B, CD86, CDC23, CDCA7, CDH13, CDK14, CDK18, CDK5RAP3, CDKN1C, CDKN2A, CDKN2C, CELF2, CENPC, CEP112, CEP120, CEP152, CEP170, CEP19, CEP295, CEP41, CEP57L1, CEP95, CERS5, CFAP298, CFAP97, CHEK2, CHN1, CHRD, CHRDL2, CHRNB1, CHST11, CHST15, CIAO3, CIB2, CIBAR1, CIMAP1B, CIP2A, CIRBP, CLASP1, CLEC11A, CLEC4A, CLIP3, CMC1, CNEP1R1, CNN1, CNOT6L, CNOT8, CNRIP1, CNTN4, CNTNAP3, CNTNAP3B, CNTRL, COASY, COBLL1, COL12A1, COL14A1, COL16A1, COL1A1, COL1A2, COL3A1, COL6A3, COQ8B, COX7A2, CPEB4, CPM, CPSF7, CPT1B, CPT1C, CPVL, CRAT, CREM, CRISPLD2, CRYZ, CSF2RA, CSRP2, CTNND1, CTPS1, CTSH, CUBN, CUEDC1, CX3CL1, CXCL12, CYBB, CYLD, CYTIP, DACT3, DAPK1, DCAF16, DCAF4, DCLRE1C, DCTD, DDHD1, DDX11, DDX50, DENND3, DERL3, DGLUCY, DIAPH2, DIP2C, DKK3, DLG1, DLG4, DMPK, DMTF1, DMXL2, DNA2, DNAJB5, DNALI1, DNASE1, DNASE1L1, DNM1, DOCK7, DOCK8, DPYD, DRP2, DTNA, DTX3, DUS2, DUSP15, DYNC1I1, DYNC2H1, DYSF, EBF1, EBF4, ECHDC2, ECPAS, EDIL3, EDNRA, EEA1, EEF1D, EEF2KMT, EFCAB11, EFEMP1, EFEMP2, EFHD1, EFS, EGR2, EGR3, EHMT1, EIF5A2, ELAPOR1, ELMO2, ELMO3, ELMOD3, ELN, EMCN, EMID1, ENOX1, ENPP2, ENTPD5, ENTR1, EPB41L3, EPDR1, EPHB2, ERBIN, ERG, ETV1, ETV5, EVA1C, EVC2, EVI2A, EVI2B, EXD2, EXOC7, EZH2, FABP3, FAM114A2, FAM117A, FAM131A, FAM13C, FAM151B, FAM156B, FAM174B, FAM219A, FAM219B, FANCL, FAP, FAS, FAU, FAXDC2, FBLIM1, FBLN2, FBXL7, FBXW11, FBXW2, FCGR2A, FCGR2B, FDFT1, FERMT2, FERMT3, FES, FGD3, FGFR1, FHIP2B, FHL1, FHOD1, FKBP7, FLI1, FLNA, FLNC, FLOT2, FMNL3, FNBP1, FNDC1, FNDC5, FNIP2, FOCAD, FOLR2, FOSB, FOXN2, FPR3, FRMD4A, FRMD4B, FUOM, FUT8, FUZ, FXYD6, G2E3, GABARAP, GALNT10, GAPVD1, GAS7, GASK1B, GBP3, GDPD5, GEMIN7, GFM2, GGACT, GGT1, GGT5, GIGYF2, GIMAP4, GIMAP6, GLB1L, GLI2, GLIS3, GLP2R, GMIP, GNB2, GNB5, GNE, GNG2, GNPDA2, GPALPP1, GPHN, GPR162, GPR176, GPR35, GPR68, GPRC5B, GRAMD1C, GRAMD2B, GRAP, GRAPL, GRB10, GREM1, GRN, GSAP, GSN, GSTA4, GSTM2, GTF2A1, GTF2H2C, GTF2IRD2, GTPBP3, GUCY1A1, GUCY1B1, HACD1, HAVCR2, HCK, HEMK1, HENMT1, HEPH, HERC3, HES4, HEY1, HEYL, HFE, HIC1, HIVEP2, HLX, HMGB1, HNRNPA2B1, HOMER3, HOPX, HOXD3, HR, HS3ST3A1, HSD17B14, HSPA12B, HSPA2, HVCN1, HYAL1, HYAL2, HYCC1, ICA1, ICAM2, IFT140, IFT88, IGF2, IGF2BP2, IKZF1, IL10RA, IL15, IL18BP, IL1R1, IL21R, IL33, IL4I1, IL7R, IMPDH1, INPP4A, INTS11, INTS14, INTS8, IQCJ-SCHIP1, IQSEC2, IRAG1, IRAK1BP1, ISLR2, IST1, ISYNA1, ITGA11, ITGA2, ITGA7, ITGAL, ITGB2, ITGBL1, ITM2A, ITPRIP, JADE2, JAM2, JAML, JHY, JKAMP, KANK2, KAT6A, KAZN, KCNC3, KCNG1, KCNH2, KCNMA1, KCNMB3, KCTD10, KCTD15, KDM2B, KHDC1, KHDRBS3, KIAA0513, KIAA0586, KIAA1217, KIAA1549L, KIAA1671, KIDINS220, KIF13A, KIF18B, KIF26B, KIF3C, KIFC3, KIRREL1, KITLG, KLC1, KLF11, KLF7, KLHDC4, KLHL18, KLHL23, KLHL24, KLHL5, KLRG1, LACC1, LAIR1, LAMA4, LAMP3, LANCL1, LARP4, LAT2, LAYN, LBH, LBX2, LCK, LDAF1, LDB2, LDLRAD3, LDLRAD4, LEF1, LEKR1, LETMD1, LILRB1, LILRB4, LIMCH1, LIMD2, LIMS2, LIN54, LIPG, LMF1, LMO7, LNPK, LOXL1, LOXL3, LPXN, LRIG3, LRP2BP, LRRC25, LRRC32, LRRC75B, LRRN2, LRTOMT, LTBP1, LTBP2, LTBP3, LTBP4, LTC4S, LTO1, LYVE1, MACF1, MACROD2, MAGED1, MAN1A1, MAOB, MAP2K4, MAP3K3, MAP3K6, MAP4, MAP4K4, MAP6, MAP7D3, MAPK11, MAPK7, MAPRE2, MARF1, MARVELD2, MAST1, MATN2, MCAM, MCC, MDFIC, MDGA1, MED12L, MEF2C, MEGF6, MEIS1, MEIS2, MEIS3, MET, METTL23, MFNG, MGAM, MICAL2, MIEF1, MIER3, MIF4GD, MINDY2, MLH1, MMAA, MMP19, MMP23B, MMRN1, MOB3A, MOCS1, MORF4L1, MORF4L2, MOXD1, MPZ, MRAS, MRC2, MRNIP, MRPL48, MRPL55, MS4A4A, MS4A7, MSRB3, MTAP, MTCL2, MTFR2, MTMR10, MTMR3, MTRR, MTSS1, MUC20, MUSTN1, MUTYH, MX2, MYO1F, MYO1G, MYO5A, MYO6, MYOF, NAA16, NAP1L1, NAV1, NAV2, NCALD, NCAPG2, NCF2, NCKAP1L, NCOA2, NDRG1, NDRG2, NEDD4, NEGR1, NEIL2, NEXN, NFATC1, NFATC4, NID2, NLRP1, NLRX1, NPHP3, NPIPB3, NPIPB4, NPNT, NR3C1, NRP1, NRP2, NRSN2, NSFL1C, NSMF, NT5C3B, NTM, NTNG2, NUBPL, NXPH3, ODF2, ODF2L, OFD1, OLFM1, OLFM2, OLFML1, OLFML2B, OR51E1, ORC5, OSBPL8, OSCAR, OSCP1, OSR2, OTUD7A, OXR1, P2RY6, P3H2, PABPC1L, PALLD, PALM, PALM2AKAP2, PAM, PAMR1, PAPPA, PAPSS2, PARP3, PARP6, PASK, PBX1, PCBP4, PCDH18, PCDHA4, PCM1, PCNX1, PDCD1LG2, PDE1A, PDE2A, PDE4B, PDE4DIP, PDE8B, PDGFC, PDLIM2, PDLIM3, PGF, PHC1, PHF20L1, PHF3, PHGDH, PHLDB2, PHTF2, PIAS2, PID1, PIGQ, PIGZ, PIK3AP1, PIK3R1, PILRA, PIP4P2, PITPNM2, PKIG, PLA2G7, PLAGL1, PLCD1, PLEKHA1, PLEKHA4, PLEKHB1, PLEKHF1, PLSCR4, PLXDC1, PLXNC1, PMM1, PMP22, PNKP, PODNL1, POGLUT1, POLE2, POLK, POLM, POMT1, POSTN, POT1, POU2F2, PPARGC1A, PPARGC1B, PPFIBP1, PPM1A, PPP1R3F, PPP3CB, PRDM1, PREPL, PREX1, PRIMPOL, PROS1, PRPF39, PRPSAP2, PRR16, PRRX1, PSMG4, PSPH, PSTK, PTBP3, PTGS1, PTK2, PTP4A2, PTPN7, PTPRB, PTPRC, PTPRD, PTPRG, PTPRM, PTPRO, PUS7, PXDN, PXK, PXYLP1, PYGL, QKI, QPCT, QTMAN, R3HCC1L, RAB29, RAB30, RAB34, RAD17, RAD54B, RAMP1, RANBP10, RAPGEF3, RAPGEF5, RARG, RASA3, RASGEF1B, RASGRP2, RASL12, RASSF1, RASSF4, RBM12, RBM14, RBSN, RCSD1, RDX, RENBP, REPS2, RET, RFX2, RGMA, RGPD8, RGS11, RGS4, RHOD, RIC1, RIPK4, RIPOR1, RNASE1, RNF14, RNF146, RNF217, RNF24, ROBO1, ROBO4, ROR1, RPL23, RPL32, RPL35, RPL37A, RPL39L, RPS3, RPUSD3, RTL5, RTN4, RUFY1, RUNX1, RUNX2, S100PBP, SALL2, SAMD4A, SAMD9L, SAMSN1, SAT1, SCARB2, SCARF1, SCARF2, SCG5, SCOC, SCRN1, SEC16A, SEMA4F, SEMA6A, SEMA6B, SEMA6C, SEMA7A, SENP7, SEPTIN4, SEPTIN5, SEPTIN6, SERPINA1, SERPINA3, SERPINB8, SETD6, SGCE, SGIP1, SGMS1, SH2D3C, SH3D19, SHANK3, SHF, SHQ1, SHROOM4, SIGLEC10, SIGLEC7, SIPA1, SIX1, SLA, SLAMF7, SLAMF8, SLC12A6, SLC22A17, SLC25A12, SLC25A25, SLC25A29, SLC25A36, SLC25A45, SLC27A1, SLC29A1, SLC2A11, SLC2A3, SLC2A5, SLC35F2, SLC36A1, SLC38A6, SLC39A6, SLC43A3, SLC44A3, SLC49A3, SLC6A20, SLC7A7, SLCO2B1, SMAD4, SMARCA2, SMARCC2, SMARCD3, SMIM7, SMIM8, SMUG1, SNED1, SNRK, SNX24, SOAT1, SOCS2, SOCS5, SORBS1, SOX7, SPART, SPATA33, SPATA6, SPATC1L, SPEG, SPHK1, SPIRE1, SPP1, SPTAN1, SRGAP1, SRPX, SS18L2, SSBP2, ST3GAL2, ST3GAL3, ST3GAL4, ST6GALNAC1, ST6GALNAC6, STAC3, STAM, STAT6, STEAP4, STMN3, STOML1, STRN3, STX2, STXBP4, SUGCT, SULF1, SULF2, SULT1A2, SYBU, SYDE1, SYNE1, SYNPO2, SYTL1, SYTL2, SYTL3, TAB3, TACC1, TAGAP, TAMALIN, TBC1D5, TBL1X, TBX1, TBX18, TBXA2R, TBXAS1, TCAIM, TCEA2, TCEAL1, TCEAL3, TCEAL4, TCF4, TCF7, TCF7L2, TCN2, TCTN1, TDRD3, TEAD2, TEF, TEK, TET2, TEX30, TGFB1I1, TGFBR3, THBS3, THSD1, THTPA, TIE1, TIMM50, TJAP1, TLCD5, TLE2, TLE4, TLL1, TM4SF18, TM6SF1, TM9SF1, TMEM106A, TMEM107, TMEM108, TMEM117, TMEM185A, TMEM213, TMEM220, TMEM231, TMEM25, TMEM267, TMEM68, TMEM91, TMUB2, TNC, TNFSF13B, TNRC6B, TNS1, TNS3, TOGARAM1, TOX2, TP53, TP63, TPCN1, TPST2, TRAF3IP3, TRAPPC4, TRAPPC6A, TRAPPC9, TREM2, TRERF1, TRIM23, TRIM9, TRIP10, TRPS1, TRPV2, TSNARE1, TSPAN14, TSPAN17, TSPAN2, TSPAN4, TSPAN5, TSPAN9, TTC14, TTLL4, TTYH2, TUBB3, TUBD1, TULP3, TUSC3, TYROBP, UBE2C, UBE2E2, UBE2N, UCHL1, UCHL5, UCK1, UHRF2, ULK3, UNC5B, UNK, UNKL, UQCRQ, USP20, USP28, UTRN, UVSSA, VAMP2, VAV1, VDR, VEZT, VIM, VPS35L, VSIG4, VWF, WARS1, WDR35, WNK1, WNT9B, WWC2, XAF1, XKR6, YPEL2, ZBTB25, ZBTB47, ZC4H2, ZDHHC4, ZEB1, ZEB2, ZFAND6, ZFAT, ZFP69, ZHX3, ZKSCAN1, ZMYM3, ZNF100, ZNF101, ZNF135, ZNF143, ZNF195, ZNF215, ZNF226, ZNF254, ZNF257, ZNF268, ZNF28, ZNF362, ZNF365, ZNF385A, ZNF426, ZNF446, ZNF500, ZNF512, ZNF561, ZNF577, ZNF592, ZNF655, ZNF707, ZNF791, ZNF805, ZNF841, ZNF92
